Source: Rummagene, which extracts columns of genes from supplementary tables. Genes are given as human symbols even where the study used another organism, and not in the table's order.

Genes (52): RAF1, CDKL1, TEX14, PRKG2, PRKG1, DCLK1, ATR, SGK1, SGK2, CDK2, CDKL5, RPS6KA4, RPS6KA3, PAK1, ROCK1, MAPKAPK3, CDK5, MAPK1, CDK14, TBK1, CDK15, MAPK10, MAPK8, CDK10, BRAF, RPS6KA5, COQ8A, CDK4, ARAF, PKD1, CHEK2, DAPK2, MAPK7, CDK6, MAPK3, DAPK3, PRKX, CDK9, MAPK9, ROCK2, CDK3, CDKL2, RPS6KA2, RPS6KC1, CDK17, MAPK15, CDK7, CILK1, RPS6KL1, MAPK14, MAPKAPK2, CHEK1
Column: NIHMS1913165-supplement-Supplementary_Tables.xls-Suppl_Table_5-Unnamed_1
Caption: release from platelets in healthy human individuals (n = 5 each; for characteristics see **Supplementary Table 3**)

Paper: PMC10361702
